Gene lists read by software from the paper's tables and supplementary files (Rummagene). Names were converted to human gene symbols, whatever the organism studied; row order is not kept.

Genes (1061): ATR, LCN2, FKBP1A, IFNGR1, PPIB, XPNPEP1, ARL15, FARS2, TREML1, ATP6V1G1, SELL, MYL12A, ANKRD36, SMARCA4, IL2RG, VDAC2, MAPK10, RPS13, VPS26C, PHIP, IL32, VAMP7, RPL30, RPL28, TMSB10, SMC5, ASB8, TMEM140, TOMM7, SLC44A2, ZRANB2, TMEM219, PCNP, LARP7, ZCCHC7, SCP2, BPI, MPP1, ATP2B1, BRK1, USP8, ERC1, FBL, FNBP4, EEF1D, BIN2, ZFC3H1, PTGS1, COPS3, CTSA, C1orf198, IFI27, PRDX6, SFSWAP, ATG16L2, GNG11, MMRN1, CD151, CEP295, ACTR10, CAPN2, RPS27, DOCK10, EP300, TRAM1, SRP14, SETD5, ITGB1, AP2B1, TRAT1, PLIN3, MS4A1, YTHDC1, CLEC2D, TRAPPC2, RPLP2, RPL27, RBL2, NSA2, MAPK1IP1L, RPLP0, NOP53, TMEM40, POMP, ABLIM3, CDC42SE2, OAZ1, KLRD1, CPSF1, STON2, ARL6IP5, MYL12B, ACRBP, RPS15, LSMEM1, RPL21, MAP4K1, LSM1, KTN1, MPC2, WAS, DYNC1H1, CTSW, F2R, SMAD2, ANAPC5, DGKA, KIFAP3, ARPC3, C12orf75, ACP1, BLOC1S6, RPS8, MRPL52, LEPR, TMEM167A, ICAM2, CNTRL, SUMO2, BRD7, GIMAP7, RSU1, CHD1L, STAB1, DAPP1, U2AF1, GDE1, ATP11A, ADD3, PAXX, BSG, SCAPER, MTHFD2L, FAM32A, TMEM230, FNBP1, BAZ2A, RPL37, YIF1B, LIMS1, RPL13A, KIAA1191, PSIP1, M1AP, EIF4B, EIF3K, CCNL1, RBM33, TM4SF1, SYTL4, TOMM20, FUS, SNCA, MYLK, DOCK8, RPL35, PRDX5, HK1, HSBP1, CD79B, LAMP2, CCNL2, LCK, CGRRF1, ELK3, KCTD20, UBE2J1, SELENOT, SLC40A1, ATM, MPL, H3-3A, VDAC3, CYCS, ATP2C1, NOP56, RPAIN, RPLP1, C12orf76, CRYM, EZH1, UFD1, PUM3, MITF, ESF1, MON2, LOXL3, RTN3, LGALS12, BCLAF1, CAMTA1, VCL, LGALSL, IFRD1, SRPK2, SIPA1, LTB, TUBA4A, ZDHHC4, ITGB7, COXFA4, UBXN1, UBB, RBM10, TBC1D15, ACIN1, CD40, PBXIP1, FMO5, RPL24, ENO1, RNMT, NUP210, ABCC3, MEA1, ACTG1, MADD, GCC2, CARD19, LONRF1, HNRNPD, PPIG, EEF1A1, RNF130, CAPN1, VEPH1, DERA, EIF4G2, NDUFAF3, APLP2, SNX14, PLA2G12A, PKM, SEC14L1, TUBA1B, CA1, RAB8A, SRSF5, CREBBP, SIRT2, CXCL5, XK, RPL32, COX7C, MAP1A, BLTP2, SWI5, RPL14, CERT1, ZRSR2, GOLT1B, BTAF1, G6PD, SIGIRR, ESAM, MIF4GD, CHD2, MDM4, RPS24, CGGBP1, ACTB, ALOX12, EFHD2, PRKAR1A, PLTP, SMOX, LEPROT, CALU, NKG7, PDCD11, IL10RA, NAE1, SNRNP200, PDLIM5, TUBB4B, DUT, SEPTIN6, ZFAND5, CD79A, MICU1, STX7, RHOC, PLEKHB2, STX4, ATP5PF, PTPN2, ARLN, PRKD2, CFLAR, ARF1, HNRNPDL, RPL11, RASA3, ATP6V0D1, PGGHG, SMARCC1, SYNE1, PRKACB, SERF2, SERPINB1, GPATCH8, RPL8, PRPF39, CORO1A, PHF3, MYO9B, ARF4, CAMK4, SECISBP2, C11orf58, TAGAP, EIF3F, CHD8, PTPN12, UBE3B, TSC2, RALGDS, FAH, TLN1, RPL6, CPQ, SMARCD2, LRCH4, KLHDC8B, TNFSF13B, CDKN3, RPS12, CCDC88C, CCR7, MYCBP2, AIMP1, RPS3, CREM, BBOF1, AKIP1, NDUFS4, TOM1L1, UBE2D3, CDKN1A, XPA, SPINT2, RAB11A, YWHAE, PSTPIP2, SFXN3, ABHD4, MTFR1L, DPCD, SPX, CEP350, CDC42SE1, VPS13B, MAST4, RFC1, RAP1B, SRSF7, CYBA, AP3D1, LUC7L3, XPC, HSPB1, NELL2, RGS6, FMNL1, GRAP2, RNASET2, YWHAQ, MTDH, GAK, BNIP3L, MPHOSPH8, TRIM28, GET3, SMCHD1, SH3BGRL, IRAG2, EHMT2, HTATIP2, TMEM91, MTRF1L, SON, PPP4R3A, PSMD6, ZCCHC17, CALM2, MAP7D3, C6orf62, LYPLAL1, ATRX, RPL36, UBE2L6, RPS29, UQCRB, DRC8, ZNF185, ISCU, TCIRG1, DNAJB11, CD2, CENPU, RPL27A, CCDC12, PCMTD1, NPC2, H2BC12, EPS15L1, BCL2L1, SH3BGRL3, MEPCE, RPL23A, DEDD, SUPT4H1, MORF4L1, GIMAP5, AP2M1, RPL18, ARMC8, SSX2IP, RPS11, SSR4, RPS20, FCGR2A, PYHIN1, BOD1L1, CTTN, CPNE5, AQP10, RPL31, SHPRH, RGS18, EPC1, VAMP4, HVCN1, GPX4, CMPK1, DAZAP2, KLRB1, RPS27A, MCUB, RPL34, TAF1D, PPFIA1, TRRAP, TIAL1, NUCLEOLIN, DENND2D, NDUFB4, PTP4A2, MYL6, MYO15B, GPI, SRSF11, ACOT7, TOP2A, GDI1, TMEM50A, DHX36, HLA-E, RPL18A, CORO1C, ETFA, PNISR, PARD3, TYMP, HPSE, CFAP161, CAP1, ANKRD36C, IFI27L1, CD27, OXNAD1, SH3BGRL2, MEIS1, CALM1, BAZ2B, SPTAN1, TPR, TTC3, PRMT2, DYNLT3, INPPL1, SH3TC2, ECM1, PGM2L1, PHTF2, ZAP70, WDR1, LUC7L, ATP5F1D, PRPF40A, SEPTIN7, H2BC4, RPS5, RPL13, CCNDBP1, MIA3, PARVB, MINDY1, GNAS, CD3E, ACAP1, TPT1, TNRC6B, RHAG, SRRM2, FCER1G, ARRB1, SRSF9, ARHGEF1, RPL23, PYGB, DMAP1, ACTN1, ST6GAL1, RIOK3, DMAC2L, OST4, ID2, CSDE1, SLC38A12, SLC22A23, SEPTIN4, SKAP2, EIF5B, POC1B, MYO1G, CD99, CEP20, GGA2, ADIPOR1, EGF, RBM6, H2AC6, DHRS3, NOL8, NIPBL, G3BP2, CD3G, RNF213, TALDO1, ARB2A, VPS13C, ASCC3, CUX1, SPOCD1, PRP4K, MBOAT2, MAPRE1, NFE2, PGK1, RSRP1, TCF7, AGGF1, BSDC1, UQCRH, NAP1L1, SMG1, GPSM3, GTF3C6, GADD45A, CALCOCO1, PRUNE1, CD36, CALM3, ITSN2, ARID5B, ARGLU1, FBXO7, UTRN, CWC15, MTMR2, DDX17, TBPL1, GTF2A2, SNRPF, ANK1, RAB5B, ANKRD17, ANXA7, TXK, NFIB, FAM107B, SELP, RPL37A, NBDY, ZFAND6, PKIG, TBC1D10C, ANKRD44, ABHD5, BDP1, AP1S2, FABP4, PRPF38B, EMCN, F13A1, ARAP2, ATP13A2, CERS2, VAPA, CETP, TFPI, RPL9, OGA, SSRP1, LIPA, MSN, TSC22D1, AIG1, GATA1, RPS19, CENPC, ARHGAP4, KMT2E, TEX264, FCMR, MRPL21, ATP6V0E1, LEPROTL1, GOLGA4, RPL10A, RABEP1, UBR5, KLF6, PTPRC, ATF4, ALDOA, SRGN, STARD3NL, HBD, U2SURP, AKAP13, EIF5, TUBB1, MARCHF2, NAPA, RNH1, FAXDC2, RPL10, RPS9, RPS16, MPO, MFNG, PTPN4, MOB1A, TAX1BP1, PNN, ELOVL7, TNFSF4, WASHC3, NNT, BEX3, CCDC141, SNX6, CDKL1, SERPINE1, LGALS8, PHB2, SERINC3, HIGD1A, GAPDH, FRMD3, ATP6V1E1, OTUD5, ITM2A, TRAPPC1, AMN1, HPS1, MCEMP1, APOBEC3C, ARMCX6, STIM1, SIAE, ATP5MC2, RHOH, CWF19L2, PYGL, GZMA, RGS10, LYST, COPA, PCTP, VWA5A, ANKRD13D, PSAP, GLA, SUMO3, PROS1, PTPN18, PFKM, ANTXR2, PDCD5, VPS39, BRD2, CLU, TUBB, TRAF3IP3, PTMA, PSMB8, NAPG, ABTB1, UXS1, RPL29, PBLD, LEF1, NT5C2, SEC63, NENF, RPS14, TCERG1, COX6B1, DBNL, RPS21, NIPSNAP3A, RELCH, HSP90B1, CCDC66, DYNLL1, TPI1, ASH1L, COMMD7, RHOA, SERPINI1, HADH, RPSA, CYB5D2, BEND2, CLIC1, LIMD2, RPS4X, POLR2G, ARID4A, XPO6, IFI27L2, COPZ1, AUP1, SF3B1, FTL, SPARC, TTN, BCAP29, YWHAZ, KDM5A, CAPZB, USP3, RPS18, NCKIPSD, ARHGAP18, TGOLN2, NOSIP, RPL38, ACCS, APBB1IP, DSTN, GNB5, PHKB, PRKDC, UBE2B, SAXO6, MICAL1, DAD1, GASK1A, KMT2A, DEFA3, NSD3, SRSF2, FUNDC2, UBL4A, TEX9, RAB1B, GLG1, LAMTOR1, GK, B2M, ABCA7, RAB10, ARNT, RPL7A, DCTN4, SKP1, CYB5R3, CEP44, PAIP2, LGALS3BP, PARP8, CELF2, ARHGAP15, BECN1, GNLY, SSR2, CTNNA1, SAFB2, GTF3C1, TRPV2, GON4L, ARPC2, RPL7, SKAP1, ATP1A1, RPL22, ATP6AP1, UBE3A, HMOX2, CIB1, EEF1B2, DDX46, MPIG6B, CLN8, HSD17B12, NDUFA6, UIMC1, NFE2L2, FXYD5, EEA1, ZNF638, SMYD3, UBAC2, HLA-DRB1, CEP85L, EML4, NPTN, COMMD6, ARG2, NDUFA5, RPS6, USP33, TYK2, OSTF1, SEPTIN11, DENND4C, CASP4, RPS2, CAPZA2, MGST3, RPL19, PCYT1B, GFI1B, TGFB1I1, NUCB1, SFPQ, DAB2, PDLIM1, CNST, ATP6V1A, CRBN, HNRNPA3, HNRNPU, CD53, DNAJC10, NPL, LDLRAP1, CAVIN2, TSPAN2, METTL22, LRP12, STMP1, SNAP23, RPS28, HNRNPA1, CENATAC, GRB14, PCM1, ARL2, POLR2H, NDUFA1, WIPF1, MAPRE2, OR2B6, WBP2, NLRP1, PPBP, ATP5MK, CTNS, SRSF6, SEC24B, AGBL5, NUTF2, FAM162A, SRPRA, SERPINB6, EIF3A, OGT, GLUL, SSBP2, TLR5, MISP3, NCOA7, CMTM5, TLE5, DYNLRB1, DCXR, CTBP1, ATP6V0A1, CD63, CHD3, RASA2, RACK1, RPS15A, PGD, PEF1, LTF, THEM5, RPL12, PCMT1, SNRPD2, CLEC1B, RNPC3, CARS1, AIP, BIRC6, SAFB, MYEOV, TXNL1, DCUN1D1, MATR3, GABARAPL2, ACER3, HBQ1, RPL3, STAT3, VIM, POLR2E, ADAM9, CD48, CRYL1, SLA2, PLXDC2, TMBIM1, RPS7, P2RX1, ARPC1B, ARHGDIB, ILF3, EHMT1, PITPNM1, PGRMC1, ITGB2, EIF3G, FAU, CCNG1, SYNCRIP, SEC23A, TANGO2, SH3GLB1, IFITM2, RPS23, KIAA0513, JMJD1C, ENTPD5, RPL39, CETN2, CHD1, MINDY2, RAB4A, TIMP1, SMC1A, VPS8, PDCD10, RPS3A, ETS1, ASAH1, TCTA, BCAP31, DNAJB6, TIA1, RAB37, HMGB1, LYPLA1, HLA-DMA, PCF11, CDK5RAP3, SHOC2, MACF1, TSC22D3, SDCBP, TPP1, MAGED2, ITFG1, TPM3, GALM, SNX3, TBXAS1, CD82, ANKRD36B, DDX5, ITGA2B, STRAP, FRYL, CYB5R1, TMC6, RSL1D1, PRTFDC1, IRF1, CYTH1, PARK7, TXNL4B, XAB2, VPS28, EIF1, FHL2, UBE2C, CSTPP1, STAU2, CASP8, RBM27, RANBP2, LGMN, USP16, TMBIM6, TXN, TOP2B, PPM1A, SNX29, NUDT21, MKNK1, NRDC, GP6, IRF3, AP1M2, RPS25, IFITM3, BRD4, SLC50A1, PLOD2, AKIRIN2, KMT2C, MMD, RAP1GDS1, IDS, HACD4, ARPP19, IL7R, STOM, NKTR, EFHC2, SEPTIN2, UBE2L3, MBNL1, SMS, CHD6, EIF1B, EPSTI1, NT5C3A, DNM2, CD3D, CHMP5, CREG1, PLCB2, SLC4A1AP, UPF1, RDH11, RBM25, MLLT3, RPL5, ARID4B, CD109, SORL1, PFDN5, SVIP, HUWE1, SYNE2
Column: mmc6.xlsx-BrCa-Table_S5_related_to_Figure_2_-_Differentially_expressed_mRNAs_between_healthy_donor_platelets_and_TEPs_of_individual_tumor_types

Genes (1062): HUWE1, NCOR2, CRBN, BPI, KLHDC8B, RPS27, GALM, KIAA1191, IFI27L2, ZRSR2, ELOVL7, PTGS1, CEP85L, GLUL, GCC2, TCTA, SAXO6, ZFC3H1, AUP1, MYCBP2, COPA, OGT, CALM2, ATP2B1, FTL, RASA2, NELL2, ENTPD5, XPO6, FBXO7, BRD2, STMP1, SLC22A23, KTN1, HLA-DRB1, CARD19, G6PD, AP3D1, ATP6V0A1, PCF11, CALM3, PHB2, TBPL1, HPS1, RPL32, ARHGAP15, NCOA4, SMG1, UTRN, CMPK1, TM4SF1, MEIS1, RPS5, SRSF7, PRP4K, SMARCC1, RSRP1, TBC1D15, TOMM7, DOCK8, RPS23, PGD, MTDH, CORO1A, TRIM28, SLC40A1, EMCN, GLA, AKAP13, PYGL, ATP6V1G1, DNAJC10, TNRC6B, THEM5, SEC24B, CTNS, CLIC1, RANBP2, NDUFS4, PGK1, MPL, MPC2, PRPF39, FMO5, MICU1, DMAP1, RPL10A, PRKD2, EEF1B2, CHD3, VCL, CD36, HLA-E, CDC42SE1, ADAM9, EFHD2, EEF1D, PSAP, PFKM, PCMTD1, FABP4, ARNT, DEDD, MATR3, ELK3, RPL12, ITM2A, SEC14L1, UBXN1, TMBIM1, C12orf76, RPL5, PLXDC2, PDLIM1, USP8, ENO1, ATP6V1A, NSA2, BIRC6, SMYD3, VEPH1, RPL22, LGALS3BP, GASK1A, CAPZB, CERT1, BAZ2A, RPL39, SLA2, RPL23A, SPARC, CPNE5, BCAP31, MTFR1L, ESAM, TMEM50A, TNFSF13B, F13A1, CDK5RAP3, TPT1, H2AC6, SELL, POLR2E, LOXL3, ADIPOR1, MAPK1IP1L, ANKRD13D, RPL14, GNLY, SERPINB1, CPSF1, GABARAPL2, MS4A1, HBD, RPL10, SPTAN1, SLC44A2, CASP4, CA1, FAM32A, RPL31, TREML1, ZCCHC17, ARF4, WIPF1, TGOLN2, CD79B, RPLP1, FXYD5, NAE1, YIF1B, MAPRE2, EIF3K, OSTF1, VPS13B, EIF5, BEX3, NUDT21, UQCRH, ATP5MC2, SOD2, SON, RNF130, CSDE1, MRPL52, DMAC2L, CEP44, RBL2, RDH11, PTP4A2, BIN2, ERC1, PSTPIP2, RSU1, PRUNE1, LUC7L3, SHOC2, DYNLT3, CD82, BLTP2, CRYL1, KLF6, NKTR, CD3D, PRKDC, VAPA, CWC15, BAZ2B, PITPNM1, LEPROTL1, RPS3A, PCM1, CWF19L2, RPS15A, CLN8, LGALS8, KIFAP3, UBL4A, CCNL1, CPQ, MPIG6B, HMGB1, TPP1, ACTB, TMEM219, LEF1, RAB11A, ARB2A, CFLAR, CDKN1A, TEX9, RPL28, ACTN1, DOCK10, ACER3, ANKRD17, B2M, HSBP1, SYNE2, SYNCRIP, TPR, SH3BGRL3, AKIRIN2, C11orf58, GGNBP2, GPATCH8, MINDY1, BBOF1, F2R, CTSW, CLU, COMMD7, SCP2, FCGR2A, USP16, CD48, TLE5, UPF1, RPS25, ETFA, TBXAS1, TPI1, VPS8, ANKRD44, NOP56, VIM, MIA3, NFIB, CTTN, TSC2, ATP6AP1, SERPINB6, SKAP1, TIMP1, RPLP2, AIMP1, KDM5A, POC1B, LCK, PNN, NIPSNAP3A, ZFAND6, IL32, CHD6, SCAPER, BCLAF1, MYL6, MYL12B, VDAC2, DGKA, TUBB4B, IL10RA, SSR2, ATP11A, ANXA7, LTF, RPS13, KLRB1, RPAIN, PRMT2, NSD3, TAX1BP1, CFAP161, RNH1, SF3B1, COMMD6, RGS6, SMARCD2, RPL9, SIAE, SLC4A1AP, LTB, IRF3, MCEMP1, TCF7, ANKRD36C, KLRD1, SIPA1, NUCLEOLIN, SRP14, CHD1L, MPP1, LSM1, UBE2J1, NOL8, GAK, ALDOA, SRSF2, SKP1, YWHAQ, TMEM140, DBNL, CTNNA1, PRPF38B, SNX29, TOMM20, PPIB, MEPCE, AMN1, TGFB1I1, ASH1L, SHPRH, MYO15B, PCYT1B, M1AP, SORL1, PRPF40A, SMAD2, XPC, RPS24, CNTRL, ACAP1, DAD1, ZRANB2, MADD, LEPROT, NCOA7, EHMT2, PDCD11, GPI, SUPT4H1, MINDY2, PCTP, CSTPP1, BCL2L1, TUBB, PPBP, AP1M2, OTUD5, ARID5B, TEX264, RASA3, NENF, CELF2, LGALSL, SH3BGRL, APLP2, STIM1, SIRT2, ITGB7, TAGAP, CAMK4, MICAL1, PLEKHB2, PGGHG, H2BC12, APOBEC3C, LYPLAL1, TXNL4B, RTN3, CIB1, SSRP1, PLOD2, ATP6V1E1, RPS8, HACD4, CLEC1B, UBE2L6, SNCA, FBL, DNAJB11, FAM162A, TTN, BLOC1S6, TXN, ARPC1B, RACK1, NUTF2, PAXX, RPS27A, GNB5, CD3E, GOLGA4, COX7C, ESF1, LCN2, DENND4C, EZH1, EML4, AGGF1, TRPV2, SERPINE1, RBM27, ACTG1, TXNIP, PSMD6, TCERG1, ARAP2, PBXIP1, ANKRD36B, ARHGEF1, CLEC2D, ARMC8, CCL5, MYEOV, PARK7, TMEM40, PRDX5, BTAF1, ATRX, FNBP4, PBLD, EGF, MLLT3, STX4, ANTXR2, EIF4G2, ARLN, CENPU, U2SURP, CAPZA2, ANK1, RPS2, NAPA, ETS1, ATP6V0E1, STRAP, ASAH1, TYMP, RALGDS, SMOX, NUP210, CAMTA1, DYNC1H1, DAB2, SPX, VDAC3, TMSB10, EIF3F, FAH, ARPC2, COPS3, HTATIP2, SRPRA, NNT, RPL8, SERF2, SNRNP200, NPTN, STON2, TMEM230, HNRNPU, DAZAP2, ATP2C1, JMJD1C, PROS1, SFSWAP, CHMP5, DNAJB6, MAP4K1, NOSIP, BNIP3L, HLA-DMA, TUBA4A, OGA, ANKRD36, RPL18, YWHAZ, ZNF185, RNPC3, MEA1, NCKIPSD, STOM, PSIP1, MAGED2, PRDX6, RPL34, SFXN3, XK, CYCS, RNASET2, PFDN5, CAPN1, KCTD20, RBM25, HNRNPA1, RPL11, ITSN2, SNX14, ISCU, ZDHHC4, CAP1, SSX2IP, NDUFAF3, LSMEM1, IRF1, NBPF10, CXCL5, RPLP0, HNRNPD, TPM3, PYHIN1, RAB4A, LYPLA1, USP3, TRRAP, FHL2, ATP1A1, SUMO2, CDKL1, CYB5R3, RPL19, ATG16L2, PTPN2, MITF, RPL27, VWA5A, RPS3, CCDC66, LYST, TNFSF4, ECM1, ABTB1, FAXDC2, RHAG, DSTN, MAST4, KMT2E, DERA, MON2, LDLRAP1, TTC3, MMD, MTMR2, PLCB2, MAP1A, ZCCHC7, PKIG, MOB1A, KIAA0513, C6orf62, FAM107B, EIF4B, ACTR10, CYTH1, RPL37A, ACCS, CHD8, ABCC3, P2RX1, DENND2D, SNRPF, DYNLL1, LRP12, GPSM3, MBOAT2, UBB, RPS7, VPS26C, XAB2, ASCC3, STARD3NL, TMBIM6, DCXR, SUMO3, SAFB, TUBB1, SNX3, ARG2, GTF3C6, RPS19, TRAPPC1, CREM, TSPAN2, GGA2, TOP2B, ARL15, CD79A, NPL, CREBBP, RFC1, ATP5PF, FUNDC2, SH3TC2, UBE3B, ATP13A2, UBAC2, RPL7, DPCD, PARD3, EIF1, UBE2D3, ACOT7, SEC23A, SPINT2, PGM2L1, CD109, LAMTOR1, IL2RG, FKBP1A, RPL36, PLA2G12A, SYNE1, RPS4X, BRD4, LGALS12, XPNPEP1, RABEP1, TRAT1, DDX5, FUS, DCUN1D1, GAPDH, PCNP, RPL13A, RBM6, RPS9, GDI1, POLR2G, ARL2, NDUFB4, IFNGR1, ZNF638, CTBP1, SWI5, U2AF1, ARGLU1, CD2, G3BP2, MYL12A, WBP2, RPL6, OAZ1, PEF1, RPL3, SLC38A12, CCDC12, PRKACB, TLR5, STX7, MMRN1, HBQ1, CD40, ARHGAP18, TSC22D1, CGRRF1, RAP1B, LARP7, SRSF11, HSD17B12, MTHFD2L, MKNK1, NDUFA5, ABHD5, CYBA, C1orf198, VAMP4, IRAG2, CERS2, GOLT1B, RAB1B, HVCN1, DEFA3, FARS2, TXNL1, SMC1A, MARCHF2, ARMCX6, UXS1, IFRD1, HIGD1A, ATP5F1D, SRSF6, MSN, BEND2, GNAS, ITGA2B, COX6B1, CALM1, RPS20, PLIN3, IFITM2, TYK2, PDLIM5, VAMP7, DUT, ARRB1, RPL38, NRDC, SNAP23, PPP4R3A, NLRP1, PRTFDC1, SMC5, ITGB2, VPS39, UBR5, SNRPD2, EIF3G, PAIP2, ARID4A, PCMT1, CD151, DCTN4, GFI1B, CREG1, KMT2C, DDX46, SLC50A1, NIPBL, CETN2, MRPS21, STAT3, MAP7D3, UBE2C, PPFIA1, ATF4, EEF1A1, ARID4B, TRAF3IP3, PRKAR1A, SMS, PDCD10, INPPL1, UIMC1, ARHGDIB, GP6, GZMA, MAPK10, HADH, CALCOCO1, NPC2, RHOC, BOD1L1, TAF1D, CARS1, FNBP1, CTSA, NT5C2, SSBP2, TMEM167A, PUM3, LIPA, GDE1, XPA, EEA1, GTF2A2, LGMN, SIGIRR, CYB5D2, RPS29, TALDO1, EPC1, MAPRE1, MRPL21, EFHC2, SMCHD1, POMP, HSPB1, RPL30, DHRS3, MFNG, RPS15, BSG, COXFA4, LIMD2, TBC1D10C, RPL13, IDS, MPO, CCR7, CENATAC, CUX1, EHMT1, RNMT, ARHGAP4, CD27, WAS, AIP, CEP350, APBB1IP, RBM10, CHD1, ALOX12, PKM, GRB14, GET3, BSDC1, VPS28, GATA1, IFI27, H3-3A, RPL23, FCER1G, TANGO2, MORF4L1, NFE2, CCNL2, AP2M1, CDKN3, FMNL1, LONRF1, RAP1GDS1, FCMR, FRMD3, BECN1, OXNAD1, ABLIM3, GPX4, TCIRG1, GON4L, CD63, GRAP2, COPZ1, EIF5B, PTPN4, CAVIN2, GK, PARP8, PSMB8, CYB5R1, CD99, ACIN1, OST4, RPS12, WASHC3, TMC6, ADD3, NKG7, MPHOSPH8, ARPP19, NAP1L1, GIMAP5, CCDC141, TMEM91, TLN1, KMT2A, TUBA1B, RPSA, EIF3A, CMTM5, BDP1, SPOCD1, NDUFA1, SYNRG, SFPQ, ARPC3, RIOK3, NOP53, PGRMC1, SECISBP2, CD3G, CASP8, PTPN18, RNF213, SRGN, EP300, AP2B1, CRYM, IL7R, RPL18A, CHD2, SETD5, SKAP2, CDC42SE2, RHOA, CENPC, HNRNPA3, DNM2, RPL35, RPS18, CEP295, EIF1B, CD53, FRYL, RGS18, CORO1C, BRD7, DRC8, CALU, RAB8A, SDCBP, CAPN2, SRSF9, RPS6, PPIG, PHF3, HNRNPDL, NAPG, DAPP1, RAB37, NFE2L2, TIAL1, TOP2A, TIA1, GIMAP7, SEC63, HMOX2, UQCRB, MYO1G, CNST, ASB8, IFI27L1, GNG11, TSC22D3, ATR, PHIP, SVIP, SRSF5, CCNDBP1, ARF1, RPS14, TMEM185A, YTHDC1, RAB5B, FAU, NUCB1, RPL21, C12orf75, RAB10, CEP20, MDM4, GADD45A, IFITM3, PTPN12, RPS11, CCNG1, NDUFA6, PDCD5, ATP5MK, HPSE, DDX17, ILF3, METTL22, SYTL4, PLTP, PTPRC, TOM1L1, SNX6, RPS16, LIMS1, SAFB2, ZFAND5, ST6GAL1, ACP1, RGS10, STAB1, RHOH, SMARCA4, AQP10, POLR2H, CCDC88C, ITGB1, RPL27A, RPL37, ABCA7, SELP, HSP90B1, MTRF1L, RPL7A, AIG1, UBE2L3, UBE3A, ABHD4, RPL24, ID2, TRAM1, ATM, MYLK, SRPK2, ARL6IP5, DHX36, SERPINI1, PARVB, ZAP70, TFPI, CGGBP1, MIF4GD, SSR4, TRAPPC2, LRCH4, MACF1, SH3GLB1, DYNLRB1, SERINC3, LUC7L, SRRM2, PTMA, WDR1, ANAPC5, RPL29, MGST3, BRK1, ITFG1, EPS15L1, MBNL1, HK1, PHTF2, AKIP1, RBM33, SH3BGRL2, NT5C3A, MCUB, PHKB, CETP, GTF3C1, MYO9B, LAMP2, PNISR, BCAP29, USP33, UFD1, RELCH, UBE2B, LEPR, RPS28, GLG1, AGBL5, STAU2, VPS13C, RSL1D1, ACRBP, PYGB, EPSTI1, ICAM2, PPM1A, ATP6V0D1, RPS21, OR2B6, AP1S2, YWHAE, TXK
Column: mmc6.xlsx-BrCa-Unnamed_1

Genes (656): NPM1, CHMP7, SLK, AQP10, PA2G4, RPL11, RBM25, UTP20, TSPAN9, SMS, XK, LAMTOR1, CD3E, CCNG1, ACAP1, YWHAH, RAP1B, RNH1, MAP3K8, CAP1, NCR3, NNT, DSTN, INTS11, TXNL4B, BPTF, CENATAC, BEX3, LCN2, CD96, GTF2A2, MYL9, AAK1, LEF1, BRD7, KIF13B, VAPA, HCFC1R1, PEAR1, TRPM7, KLRF1, IRF3, PHACTR4, TPST2, CCDC66, RPL9, SYNE2, SLC38A12, C12orf75, CD8B, SERPINI1, WDR1, CTNS, OR2B6, VPS26C, CD81, TTLL7, SRSF2, BCAP31, ABCA5, HSD17B12, ESAM, SYTL1, ACOT7, ATP5PF, ARL14EP, EIF3B, ANKRD36, SH2D1B, DYNC1H1, BSG, ATP11C, HSPH1, ANK1, EP300, NKG7, C1orf198, SFXN3, DENND2D, ISCU, ARAP2, PRRC2C, LGALSL, PCF11, RPL5, GP6, CEP44, PDE7A, VPS13B, ASB8, ARG2, SPINT2, PROS1, SVIP, SRGN, CD19, NAPA, RPL39, TMEM167A, NDUFB3, ELOB, COMT, RALGPS2, STAT4, STMP1, EIF1B, HBD, SMOX, NRBP1, GPX4, DDX27, ATP6V0A1, FCER1G, CEP20, AMY2B, OAZ1, FUNDC2, RPL18, SERF2, KIAA0586, FAU, RPS20, SRP14, MICAL1, SFPQ, EEF1B2, CD63, RNF213, UBE2L3, NUTF2, SLC50A1, AIG1, BBOF1, TXK, CNTRL, MYL6, LAPTM4B, HPS1, STX7, FHL2, ATP6V1B2, PKM, CREG1, FXYD5, SRPRB, CTSW, TANGO2, HMOX2, CD40, PRPF38B, RPL18A, POMP, FNBP1, DNAH1, CASP4, TRABD2A, NOSIP, RHEB, TMEM258, NUP210, ANKRD36C, EGFL7, TNRC6B, MPHOSPH10, CCR7, CPSF1, ARB2A, ATOX1, UBL4A, F13A1, RPL7A, NID1, KLRB1, SLC25A38, CORO1C, ECM1, PLIN3, CCNL2, ICAM2, BDP1, VCF2, TFPI, ABHD4, DAZAP2, ANKRD17, MYCBP2, MPC2, FTH1, AKAP13, TMEM219, TGFB1I1, GZMB, ATP5F1E, RHOH, AP1S2, FCMR, TALDO1, PDCD11, IFITM3, ATM, BLTP3A, NAMPT, ZNF185, VPS13D, ETFA, KMT2A, HNRNPA1, TTC17, CEP295, GSTM4, BTAF1, SNRNP200, HPSE, RPS5, MYL12B, SIRPG, PF4V1, CETN2, FLII, IL7R, CDKN1A, G6PD, CD27, PNKD, TUBB1, SH3BGRL3, STON2, ITSN2, LUC7L, GZMA, TRAT1, PTGDS, TMEM161B, RPL6, AGO2, STIM1, NUCB1, OST4, CD3G, ANO2, PHB2, EPS15L1, PSIP1, RPL41, PSAP, CPQ, TXN, AUP1, TIMP1, PTAFR, TCF7, ADAM28, GTF2H5, HNRNPA3, BIRC6, PAIP2, ITPRIPL2, SELP, GNL3, EIF3F, RTN3, ITGB1, FNBP4, ARPC2, UBL5, ACIN1, ORAI2, ASNS, VAMP5, NENF, GNL3L, VPS8, ABCB1, PWP1, SCOC, HEATR5B, CARD16, EIF1, KLRD1, CENPC, CCDC141, SNX4, AP2S1, CYB5R3, PRP4K, PLEKHB2, PRKAR1B, TENT5C, SREK1, DDX17, TREML1, NDUFAF3, GAPDH, RIF1, LGALS3BP, PDLIM5, GNG5, CD2, TYW1, METTL22, ANXA7, M1AP, CAMK4, MPIG6B, NDUFS5, KIAA0513, COX6B1, POLR1C, UBE2L6, ZNF101, PHIP, PGD, HEXIM2, FRMD3, ZNF778, YIF1B, MS4A1, PPP1R18, GPI, ABCC3, FPR1, LGMN, PSTPIP2, SZRD1, LTB, ABCF1, IL2RB, TNS3, OSBP2, OXNAD1, SNX14, METTL16, ENO1, ABT1, BIN1, KLHDC8B, RPS16, SCML4, C12orf76, SP140, RPS8, NDUFAB1, CEBPZ, CRYM, DOCK9, CAPZA2, BBLN, QSOX1, TPM1, ZNF638, RACK1, U2SURP, TKFC, VPS13C, NUMA1, KIAA1586, GNLY, CEP290, FRYL, CDK5RAP3, TMBIM6, EIF4B, GOLGA4, UBB, EIF3A, CALM3, RAB11B, SPARC, SCN1B, UQCR10, PRPF39, SRSF11, TMBIM1, SAFB2, UBE2J1, MORF4L1, NME4, H3-3A, PYHIN1, R3HDM4, EGF, FAM32A, CAPZB, PARP15, ATP5MJ, AP1B1, IFITM2, TBPL1, ARPC1B, SLC44A2, MED16, TPR, NIPBL, NDRG3, DOK2, TSPYL2, KCTD10, RPS4X, ENTPD5, RPS3A, RFC1, ASAH1, DMAP1, S100A8, RPL36AL, DDX46, PTPN4, LOXL3, CYB5R1, SAMD3, GIMAP5, CAPN1, SPG11, RBM19, BIRC3, WARS1, SNX29, SEC14L1, TRAF3IP3, SSR4, KIFAP3, BRK1, PGGHG, GTF3C6, ZRSR2, DERA, RBM6, CTSA, UQCRH, ATP13A1, TTC3, CUX1, ARL2, CDC42SE2, PCTP, NFE2, TRIM13, GP1BA, RPL12, SIAE, ARHGEF1, ITGA2B, PIK3R4, KCTD20, RPLP1, PRMT2, GATA1, SCAPER, ARF4, MKNK1, ZNF346, NAPG, HSD17B3, NCKIPSD, ELOC, CD5, MSANTD3, RHOA, HIBCH, CDKL1, NDUFS4, TRIM28, RBL2, CDC5L, APBB1, SRSF5, NPC2, GMFG, MPHOSPH8, ADIPOR1, EIF2AK1, ATP5MK, GPR137, ARID3B, ZNF438, CETP, CHD2, KMT2E, SMIM30, TUBA4A, CTC1, RPLP2, ZAP70, FCGR2A, PCM1, EIF5, DIS3, RPL13A, RBM10, DDX10, S100A9, CLEC2D, ITFG1, RBM5, BCL2L1, CFL1, NOP53, DOCK10, ZFC3H1, MINDY1, NAT10, MISP3, GSTM3, ATP6AP1, CDK5RAP2, ISCA1, ATRX, ARID5B, FAXDC2, MGA, AP2M1, AKR1C3, NSD3, RSRP1, GADD45A, TTN, SP140L, EIF5B, ARHGDIB, RPA1, SRSF7, OGT, RAB8A, CALCOCO1, TCERG1, PPIG, NT5C2, PNP, MTRFR, DYNLT3, RNPC3, LCK, IFI27, NDUFA3, PNN, TCEAL9, VAMP7, MT2A, NELL2, STOM, AASDH, RPSA, TSPAN2, GP9, EIF4G2, ITGB7, BNIP3L, CYCS, AMN1, PCMT1, RPS6, TMEM140, USP36, ARID4B, SYNJ2, NOP56, MARCHF2, SLC38A1, ARMCX6, DAP, UTRN, NDUFB4, RPL3, NPL, TPP1, PRKDC, NUCLEOLIN, CDKN2D, CHD6, TEX9, HSPB1, PNISR, ZRANB2, RABAC1, TBC1D13, CD59, POLG2, UBC, IFI27L2, SKAP1, VAMP8, SIRT2, UBE2B, RAB6B, STRAP, NOL8, IL2RG, DPP4, FBL, RHOG, CD79A, DYNLRB1, CYTIP, PCYT1B, PKIG, WBP2, SYNE1, CEP85L, CD151, SH3GLB1, CPED1, TUBGCP6, TRPV2, KTN1, NDUFA1, AKAP19, CFLAR, MCEMP1, IFI6, HUWE1, ODF2L, FTL, RABEP1, ACP1, FKBP8, CD82, CYTH1, MTRF1L, MAP1A, CD3D, POLR2E, ANKDD1B, LY9, GIMAP7, HIGD1A, ACRBP, S100A12, ANKRD36B, AKIP1, SF3B2, RNF24, RAB4A, KDM5A, RSBN1, PHTF2, CAPN2, GCC2, LUC7L3, PARK7, CCAR1, FUBP1, TRAPPC1, MINK1, VCL, PTPN22, VDAC3, TARBP1, CD109, NDUFA6, HTATIP2, ZEB1, MDN1, PDLIM7, PI4K2B, ETS1, SLA2
Column: mmc6.xlsx-HBC-Table_S5_related_to_Figure_2_-_Differentially_expressed_mRNAs_between_healthy_donor_platelets_and_TEPs_of_individual_tumor_types

Genes (664): LCN2, ACIN1, RPL13A, BDP1, RBM10, ATP6AP1, BNIP3L, ICAM2, AP1S2, UBE2L6, ARID3B, AIG1, NKG7, VAMP5, ANKRD36C, RAB11B, LGMN, CD40, VPS13C, ECM1, MYL6, NDUFS5, CCDC141, FCER1G, MYCBP2, BCL2L1, RPL7A, AP2S1, SP140, CAPN2, DYNLT3, GMFG, AGO2, ANO2, GNL3L, TCF7, NME4, NRBP1, AQP10, DOCK9, SCN1B, UBC, NOP56, TSPYL2, BRK1, NUCB1, SERF2, ELOC, TRAPPC1, EIF5B, SNX29, ITGB1, FBL, FRYL, KCTD10, ANXA7, ARHGEF1, PARP15, RPS6, BLTP3A, DDX10, CCNG1, BPTF, ENO1, TARBP1, ZNF346, TFPI, COX6B1, IFI6, CTSA, DAP, SCOC, IFITM3, TRABD2A, CD82, ZNF778, RPL39, MICAL1, RBM5, AKIP1, NPIPB3, SEC14L1, DENND2D, GP6, OSBP2, QSOX1, ANKDD1B, TCEAL9, TGFB1I1, STX7, HBD, PDCD11, PIK3R4, SLA2, PHB2, PRSS50, RSBN1, PCYT1B, ADAM28, NAT10, BIN1, SPINT2, FRMD3, STOM, VPS13B, SF3B2, ATM, HSD17B3, RPS8, SAMD3, ATP5MK, ZAP70, UBL4A, SRSF2, CALM3, ZNF101, NDUFB4, GSTM3, IRF3, ABCC3, SH2D1B, WARS1, MSANTD3, SSR4, DOCK10, MS4A1, RPLP2, RPL6, MYL12B, BCAP31, NIPBL, STAT4, DAZAP2, AMY2B, C12orf75, NCOR2, ZFC3H1, FCGR2A, CD5, NAMPT, RPL11, LOXL3, RSRP1, NELL2, ETS1, TUBA4A, TRAF3IP3, MAP3K8, VDAC3, PLEKHB2, TKFC, BTAF1, ARMCX6, VPS8, SKAP1, AAK1, CDKN2D, CEP20, CD151, HPSE, RPSA, ARPC1B, CEP290, ZRSR2, SNRNP200, HSPB1, NPM1, KIF13B, CASP4, SFPQ, ARL2, LUC7L, HMOX2, SIAE, OAZ1, GIMAP5, UBE2B, UQCR10, H3-3A, RAP1B, TRPM7, PHACTR4, DDX27, RALGPS2, HSPH1, LEF1, GP1BA, TMEM161B, OST4, AKAP13, SYNE1, CYTH1, RBM6, NPC2, CYB5R1, KTN1, SRSF7, CYCS, UQCRH, CEP44, EIF1, TMEM140, POLG2, PCTP, OXNAD1, IL2RB, SIRT2, SYTL1, LTB, PI4K2B, NUP210, TREML1, BBOF1, PDLIM5, CETP, S100A8, MGA, HUWE1, CEP85L, FKBP8, TALDO1, PHIP, OR2B6, C1orf198, TMEM167A, SMOX, NDUFB3, HNRNPA3, TUBGCP6, CENATAC, AP1B1, KIFAP3, TUBB1, IFI27, PRP4K, CD2, CARD16, NT5C2, CCL5, IKBKG, HSD17B12, RAB4A, RPS16, ITPRIPL2, GIMAP7, SZRD1, CPED1, CDK5RAP2, CDC5L, PPIG, SCAPER, CD3G, RPS4X, KMT2E, TMEM258, MED16, NDUFA6, TENT5C, PGD, PNKD, ANKRD36B, TBC1D13, DDX17, SMIM30, TPR, ELOB, VCF2, ATP6V1B2, SRP14, NSD3, PRPF38B, ITGA2B, PARK7, CCAR1, ATP5PF, PKM, CTSW, NDUFAB1, TRIM28, RBL2, ARAP2, RHOG, ABT1, CUX1, PLIN3, KLRF1, DYNLRB1, CDKN1A, HIBCH, SLK, UBL5, AASDH, CD109, SERPINI1, PPP1R18, TPST2, GTF2H5, RHEB, NCR3, GTF3C6, UTRN, CAP1, CFLAR, CD3E, MAP1A, SAFB2, CETN2, TSPAN2, KLRD1, KIAA0586, POMP, AKAP19, SPARC, NDUFA1, CD96, SH3BGRL3, DDX46, HEATR5B, PTPN4, ARG2, NUCLEOLIN, FXYD5, RIF1, EGFL7, ESAM, FAU, HCFC1R1, FNBP1, NDUFAF3, ITGB7, PHTF2, DOK2, LAMTOR1, CTC1, PDLIM7, SMS, NDRG3, MYL9, NDUFA3, FNBP4, CHMP7, TANGO2, PKIG, TRPV2, RPL5, SOCS7, ADIPOR1, TXNL4B, HIGD1A, ACOT7, RAB8A, TMBIM1, KCTD20, CFL1, SYNE2, KLRB1, TRAT1, FTH1, CDKL1, VPS26C, CTNS, KMT2A, TNRC6B, PRRC2C, ITFG1, TRIM13, ARPC2, S100A9, ACAP1, ATP5F1E, EIF5, CEBPZ, POLR1C, DERA, RPL36AL, EIF4G2, UBE2J1, SRSF5, VAMP7, MPIG6B, PSAP, ABCB1, MORF4L1, F13A1, FHL2, EIF3B, GNLY, AMN1, NPL, BIRC6, CNTRL, MCEMP1, YIF1B, FAM32A, PTPN22, GSTM4, EP300, MARCHF2, CCL4, ATP13A1, TBPL1, RPS5, CYTIP, TPM1, PSIP1, CAPN1, ANKRD17, CD19, C12orf76, XK, ETFA, ARL14EP, SVIP, MDN1, TCERG1, ATOX1, BSG, DNAH1, RACK1, FUNDC2, SYNJ2, UTP20, SRGN, RAB6B, EIF2AK1, NAPG, TEX9, ODF2L, RPLP1, EEF1B2, AUP1, LGALSL, TMBIM6, SELP, CAPZB, MTRF1L, IFITM2, U2SURP, PGGHG, SRPRB, EPS15L1, DSTN, RABEP1, ATP5MJ, CD8B, USP36, ARHGDIB, HPS1, PWP1, NUMA1, CENPC, CD59, S100A12, FPR1, NENF, TMEM219, TXK, RPL18A, DIS3, CREG1, CAPZA2, GPI, IFI27L2, ZNF638, CLEC2D, SPG11, MINDY1, MTRFR, NOL8, TTN, ARID5B, DPP4, PNISR, NOSIP, TTC17, ZRANB2, HEXIM2, PNP, KLHDC8B, SIRPG, INTS11, TXNIP, LY9, CCDC66, MPHOSPH10, LCK, EIF1B, IL7R, NAPA, RNPC3, UBB, CDK5RAP3, STMP1, SLC44A2, RABAC1, CD3D, SREK1, GP9, RPL18, NDUFS4, M1AP, PEAR1, OGT, CORO1C, CAMK4, TTC3, METTL16, PROS1, APBB1, RPS3A, ANK1, ISCA1, GADD45A, HTATIP2, BIRC3, GTF2A2, ASNS, ARB2A, NID1, VAPA, ATP6V0A1, ATP11C, NNT, PSTPIP2, CD79A, KIAA0513, COMT, GPR137, GATA1, BRD7, SFXN3, RNF24, NUTF2, RPL41, FLII, SYNRG, WDR1, MPHOSPH8, FAXDC2, CD81, FTL, KDM5A, SRSF11, MKNK1, SH3GLB1, CYB5R3, CHD2, SCML4, UBE2L3, POLR2E, SNX14, ACP1, KIAA1586, ATRX, PDE7A, TNS3, SLC25A38, SLC50A1, ASAH1, ARID4B, PRMT2, TXN, LAPTM4B, EGF, TSPAN9, PNN, NFE2, VAMP8, AP2M1, RPL3, HNRNPA1, ABCA5, TTLL7, CD63, YWHAH, MPC2, EIF4B, PCM1, LUC7L3, VCL, LGALS3BP, EIF3F, CCR7, IL2RG, NOP53, RPL9, CCNL2, RPS20, RNH1, ABHD4, VPS13D, GAPDH, ZEB1, ZNF438, EIF3A, G6PD, WBP2, ASB8, GNG5, CDC42SE2, ABCF1, CEP295, PRKDC, MT2A, PTGDS, PRKAR1B, STON2, CPQ, GCC2, PCF11, ANKRD36, SLC38A12, GOLGA4, CD27, DMAP1, PRPF39, STRAP, R3HDM4, RFC1, SP140L, TYW1, RTN3, ACRBP, ISCU, ARF4, TPP1, GZMB, NCKIPSD, RPA1, CRYM, RHOA, DYNC1H1, BBLN, ZNF185, SLC38A1, AKR1C3, GZMA, CPSF1, FUBP1, PTAFR, ENTPD5, PYHIN1, RBM19, FCMR, ITSN2, RBM25, BEX3, GNL3, PCMT1, STIM1, GPX4, MINK1, CALCOCO1, SNX4, ORAI2, TIMP1, RPL12, RNF213, RHOH, CHD6, PAIP2, METTL22, PA2G4, PF4V1
Column: mmc6.xlsx-HBC-Unnamed_1

Paper: PMC4644263 (part 6 of 12)
